Paper: PMC10178801
Gene lists read by software from the paper's tables and supplementary files (Rummagene). Names were converted to human gene symbols, whatever the organism studied; row order is not kept.

Column: MGG3-11-e2141-s003.docx-0-AIP
Caption: candidate genes—and detects single nucleotide variants (SNVs) and small insertions and deletions (INDELs) (Table **S1**)  Table S1 Genes included in the multigene panel  Click here for additional data file
Genes (9): EXT2, SDHB, PDE4D, MET, FANCM, BUB1B, TSC2, CYLD, RAD50

Column: MGG3-11-e2141-s003.docx-0-ALK
Genes (9): DDB2, CASR, SDHC, VHL, FH, EZH2, PHOX2B, MLH1, RAD51C

Column: MGG3-11-e2141-s003.docx-0-APC
Genes (9): MRE11, SDHD, FANCA, PMS1, FLCN, WRN, DICER1, RAD51D, CDC73

Column: MGG3-11-e2141-s003.docx-0-ATM
Genes (9): GATA2, MSH2, DIS3L2, CDH1, PMS2, FANCB, RB1, WT1, SLX4

Column: MGG3-11-e2141-s003.docx-0-BAP1
Genes (9): FANCC, XPA, EGFR, RECQL4, POLD1, MSH6, SMAD4, GNAS, CDK4

Column: MGG3-11-e2141-s003.docx-0-BARD1
Genes (9): XPC, GPC3, SMARCB1, CDKN1B, FANCD2, POLE, EPCAM, MUTYH, RET

Column: MGG3-11-e2141-s003.docx-0-BLM
Genes (8): HNF1A, FANCE, CDKN1C, ERCC2, RHBDF2, STK11, PPM1D, NBN

Column: MGG3-11-e2141-s003.docx-0-BMPR1A
Genes (8): SUFU, NF1, HRAS, CDKN2A, FANCF, ERCC3, RUNX1, PRF1

Column: MGG3-11-e2141-s003.docx-0-BRCA1
Genes (8): SBDS, TMEM127, KIT, CEBPA, FANCG, ERCC4, PRKAR1A, NF2

Column: MGG3-11-e2141-s003.docx-0-BRCA2
Genes (8): TP53, PTCH1, SDHA, MAX, CEP57, FANCI, ERCC5, NSD1

Column: MGG3-11-e2141-s003.docx-0-BRIP1
Genes (8): PALB2, FANCL, EXT1, SDHAF2, MEN1, TSC1, PTEN, CHEK2
